Paper: PMC9698106
Gene lists read by software from the paper's tables and supplementary files (Rummagene). Names were converted to human gene symbols, whatever the organism studied; row order is not kept.

Column: prs-150-1264e.nxml--Abbreviation
Caption: 7500 real-time PCR system (Applied Biosystems, Waltham, Mass.). Primers used are listed in Table **1**  Primer Sequences for Quantitative Polymerase Chain ReactionIL-1βIL-4IL-6IL-10TNF-αTLR4TLR2RAGEOPGRANKLHmgb1ALPRunx2OsxGAPDH
Genes (8): GAPDH, IL10, IL4, IL6, TLR2, TLR4, TNFRSF11B, TNFSF11
